Paper: PMC12314102
Gene lists read by software from the paper's tables and supplementary files (Rummagene). Names were converted to human gene symbols, whatever the organism studied; row order is not kept.

Column: 42003_2025_8503_MOESM1_ESM.pdf-0-Gene_name
Genes (29): ACTL6A AIF1 BLVRB CAST CRK CUL3 ECHDC1 EEF1D GMFG HCLS1 HK3 HNRNPA2B1 HNRNPA3 HNRNPC HNRNPD HNRNPDL HSPA4 LMNB2 LSM3 MSN NACA NHERF1 OSTF1 PA2G4 PDCD6IP RANBP1 SH3BP1 SND1 TPM3

Column: 42003_2025_8503_MOESM1_ESM.pdf-1-PRKAR1A
Genes (39): ADD1 AK2 APOBR ARHGAP45 CAPZA1 CFL1 CNDP2 COPS2 EEF1B2 EIF2S2 ENO1 LZIC MTPN NAP1L4 PABPC1 PACSIN2 PCBP1 PCNA PDAP1 PSMD4 PSME2 RNH1 RPRD1B SEC23A SFPQ SRI SRSF1 ST13 STIP1 STK10 TKFC TXNL1 UBA7 UCHL3 UFM1 USP14 USP5 WAS XPO1

Column: 42003_2025_8503_MOESM1_ESM.pdf-2-PRDX5
Genes (39): ACTG1 AP3B1 APBB1IP CCT8 DLAT DLST DPP7 EFHD2 EIF5B FAHD1 GGCT GIMAP7 H3-7 HNRNPK HSP90AA1 HSP90AB1 HSPA9 HSPB1 IL16 IST1 MAN2B1 MDH2 NDUFV2 NFS1 NIPSNAP3A PGK1 PPA1 PRKDC PRPF8 RBM8A RPL22 RPS2 RPS8 RWDD1 SAFB2 TES TRPV3 TSNAX ZYX

Column: 42003_2025_8503_MOESM1_ESM.pdf-4-Gene_name
Genes (22): ADISSP ALDOB CALR CASP1 CCL3 CCL3L1 CCL4 CTSA CXCL8 DDX17 FTH1 GET3 H3C1 HBA1 HBB IL1B IL6 NOTCH3 PTX3 TNF TOM1 TRPV3
